Paper: PMC11601201
Source: Rummagene, which extracts columns of genes from supplementary tables. Genes are given as human symbols even where the study used another organism, and not in the table's order.

Column: sciadv.ads6196_sm.pdf-9-S13
Genes (14): RPS17, RPS19, RPS24, RPS16, RPS18, RPS28, RPS27, RPS29, RPS21, RPS15, RPS20, RPS25, RPS23, RPS26
